Paper: PMC9581405 (part 1 of 2)
Source: Rummagene, which extracts columns of genes from supplementary tables. Genes are given as human symbols even where the study used another organism, and not in the table's order.

Column: pone.0276294.s006.xlsx-Secreted-ID; pone.0276294.s006.xlsx-Secreted-Ensembl
Caption: populations, we detected 14,195 genes expressed on average, representing ~70% of all protein-coding genes (**S2**)  Transcriptome and proteome data of TN, TCM, TEM and TMEM.(XLSX)  Click here for additional data file
Genes (29): CST3, CX3CL1, DNASE2, CTSW, CST6, FGFBP2, CCL5, CTSF, CTSZ, CTSH, CTSA, CTSD, PRF1, CST7, CTSB, EXOG, GZMB, GZMM, CTSL, FGG, GNLY, CTSS, GZMA, TGFB1, GRN, GALC, IL4I1, GZMK, GZMH

Column: pone.0276294.s006.xlsx-CD-ID_Symbol
Genes (105): CD226, CD5, ITGAL, CD63, FCGR3A, NCAM1, CD53, CD4, GGT1, SEMA7A, ITGAM, CD247, LY75, CD8B, CD44, SLC44A1, SIRPG, KLRK1, CR1, CD55, ITGA4, IGF1R, TNFRSF14, SPN, ADAM10, SLAMF1, CCR7, TNFSF8, IGF2R, CD3D, ADAM8, CD180, FAS, CD9, IL18R1, ITGB3, ITGA6, CD2, CD82, IGSF8, ABCB1, CD84, CD6, CD3E, PTPRC, CD101, SLAMF6, CD300A, TFRC, CD37, CXCR4, LAMP2, SLAMF7, SELL, CD109, ICAM3, CD8A, PECAM1, LAIR1, KIR3DL2, CD99, SLC7A5, LY9, ITGB2, DPP4, PTPRJ, BTN3A1, LAMP1, CD7, ICAM1, ITGB1, ICAM2, CD3G, MS4A1, IL10RB, NT5E, F11R, KLRD1, CD48, ADAM17, FCRL3, EVI2B, CD40LG, TNFRSF8, KLRB1, PLXNC1, ATP1B3, CD38, SELPLG, PRNP, GYPC, CD81, TLR3, CD47, LAG3, CD59, SEMA4D, BSG, CD27, HMMR, CD28, CR2, BST2, CD200, IL7R

Column: pone.0276294.s006.xlsx-TF-ID; pone.0276294.s006.xlsx-TF-Ensembl
Genes (277): NCOR2, ARID5B, NFATC2, RELB, MAFF, IKZF2, TBP, ZNF655, THAP12, ZNF143, NFKBIB, NFATC3, ZNF407, NFYA, IRF9, MIDEAS, TSC22D4, KLF2, STAT1, ZNF276, NFXL1, RUNX2, ZC3H8, KDM5A, DMAP1, ETS1, ZNF48, NFKB1, ZNF329, ZNF30, ZBTB4, MIER1, ZEB1, NFYC, FOSL2, THAP1, TADA2B, MLXIP, FOXJ3, ZHX3, VEZF1, PURB, SSRP1, KLF16, PHF5A, ARID2, ZFX, UBTF, SMAD3, NR3C1, SP2, RFX5, FOXK1, KAT6A, ZBTB1, LRRFIP2, PRDM2, DNAJC1, ZNF460, STAT6, KAT6B, ZNF687, MIER3, MAX, TFDP1, SMARCE1, ZNF14, PBX2, YBX1, LYAR, ZNF644, NCOA3, DEAF1, KMT2A, NONO, ZNF22, ZBTB14, IRF3, ZC3H4, YY2, CXXC1, SP110, ARID5A, ARID4B, HIVEP1, STAT3, PATZ1, NFATC1, YBX3, ARID4A, BBX, GMEB1, SP4, ZNF691, ZNF319, RUNX1, ZNF217, ZBTB40, KAT8, NSD2, HIVEP2, GTF3A, ZNF227, EBF2, RFX1, SP140, TFAM, TSHZ2, ZKSCAN1, UBP1, HMGXB4, TCF25, GABPA, ZNF414, ZKSCAN4, JUND, KDM2A, MEF2D, IKZF3, ZBTB2, POU2F1, ZNF544, SP100, ZNF101, ARID1A, KLF12, NFIC, ZNF574, TONSL, THAP11, SP1, STAT5B, SMAD2, ZC3H6, PURA, ZBTB11, KLF3, RBPJ, ZNF148, ARNT, RFXAP, ATF2, ZNF146, CDC5L, LEF1, ZNF800, HSF1, FOXO1, VDR, ARID3B, SMAD5, NCOR1, NRF1, CREB1, TFAP4, ZNF281, MTA3, STAT2, FOXJ2, TCF7, ZGPAT, KLF13, ZNF579, ZNF524, WIZ, EOMES, ZBTB7A, ZNF316, USF2, E2F4, ZNF142, PBRM1, NCOA2, SMARCC2, CUX1, TOX4, FOXK2, IKZF1, POGZ, MNT, ZBED1, RUNX3, ZNF410, SRF, NFYB, NR2C1, ZNF587, TRERF1, NFKBIL1, ADNP, NCOA1, ZNF841, GATAD2B, PSPC1, FOXN3, ATRX, ZBTB17, ZBTB35, MBD1, KAT7, ETV3, SMAD4, GMEB2, ZNF629, ZNF512B, MAFK, YY1, ZNFX1, ZNF740, HMGA1, ESRRA, ELF4, ZNF451, TFCP2, ZFP91, ZNF652, ZBTB25, DNAJC2, TFEB, LRRFIP1, ZNF512, ZNF384, ARID1B, ZNF24, MTA2, ZNF518B, GATAD2A, ELF2, HOPX, ZNF280C, MGA, NFX1, REL, FOXP1, FLI1, TAF1, BACH2, RLF, IRF2, CIC, ZNF639, ZSCAN26, RXRB, HMG20A, TBX21, ZNF592, RCOR3, ZEB2, ZNF264, ZBED6, IRF4, MYNN, ZNF646, SP140L, IRF5, STAT4, JUNB, MTA1, ZNF121, IRF8, HIC1, DNMT3A, ELF1, SMARCC1, KMT2B, ZNF362, SFPQ, SATB1, KAT5, ZBTB38, RELA, STAT5A, NR2C2, ZHX2, TBPL1, CTCF, SMARCA5

Column: pone.0276294.s006.xlsx-RBPs-RBP_ID
Genes (1314): SAFB, RNMT, FNDC3B, WARS1, PSMC2, HNRNPH3, PDCD6IP, NYNRIN, ESPL1, ZNF326, TBL2, TSR2, HP1BP3, RNGTT, DDX28, ALKBH5, SAFB2, POP1, WDR46, GNL1, AARSD1, TRMT6, KHSRP, IPO9, TFIP11, DDX19B, PNO1, TNPO2, CWF19L2, CSTF3, ELAVL1, ANGEL2, HNRNPA0, DIP2B, MRPL54, SBDS, ARHGDIB, SRP54, URB1, BLMH, FASTKD4, SNRPC, DRG2, LRRFIP1, LASP1, CFL1, IPO4, NOP58, DCP1B, YLPM1, NXT2, YWHAG, NUMB, UBQLN1, SNRNP200, DRG1, FBLL1, SMAD3, METTL16, TRIM56, AGO2, NOL12, SMG6, PUS10, PHGDH, LRRC59, TST, TFB2M, KPNB1, REPIN1, CPS1, TRIT1, CYB5A, CORO1A, MORC2, THOC6, FLNB, DYNC1LI1, SMG7, ZNF579, INTS9, PUS7, PRDX6, ADAR, XPO4, EIF2B4, DDX31, TARS3, CNDP2, IARS2, QKI, RBMX2, FUBP3, SON, PRDX1, MDH2, C1QBP, GTF2F1, PABPN1, HNRNPD, SYNCRIP, SYMPK, CSTF2, TNRC6B, EBNA1BP2, MALSU1, FTSJ3, YBX1, WARS2, DBNL, WBP11, EXOSC8, GFM2, ZNF346, SNRPB2, CANX, BTF3, UFL1, POLR2E, ZNF638, NMT1, RAVER1, STOML2, DYNC1H1, DDX56, MFAP1, DHX58, GRWD1, RBM15B, DDX6, NXT1, CCDC59, MACROH2A1, CISD1, SRPK2, UBE2O, U2SURP, SKIC8, SNRPF, EXOSC7, RBM12, PARS2, EIF4B, GLE1, SUPT4H1, USP10, MTO1, DDX52, PRRC2A, RBM34, PFN1, HNRNPLL, RPF2, PRP4K, RBM26, CPSF2, ENDOG, TSLIG3B, EEF1B2, DAZAP1, MIF4GD, APOBEC3G, CHTOP, GNL3L, JMJD1C, CCDC47, TSEN2, ILF2, HTATSF1, TARDBP, STRBP, MTDH, CRNKL1, SAP30BP, ANP32B, PDAP1, HNRNPH1, UTP11, HEATR1, YRDC, BUD13, FKBP3, TLR3, EIF3B, CACTIN, CSDE1, FASN, NACA, CNOT6L, AKAP17A, IQGAP1, UPF3A, KIF2A, PAN2, NOP56, METTL2B, TPR, TOP3B, STIM1, ZNF706, SNRPG, PSMA6, DDX18, ZC3H11A, WNK1, SMG8, CELF2, IQGAP2, TSLIG3A, DUS1L, HNRNPU, PURA, GNL3, AK2, SCAF4, EEF2, SARNP, PUS7L, BRD2, THOC1, RBM14, PDE12, CARS2, FMR1, CDV3, AIMP2, CHD3, KGD4, SEC62, PAIP2, UBAP2L, RBM7, LARP7, UTP20, MAGOHB, MRM1, SETD1B, ZC3H7B, GNL2, EIF3K, OAS2, DDX27, KPNA2, MCAT, SF3B1, PPIE, EXOSC4, UTP3, INTS5, PHAX, EIF2B1, SERBP1, TBL3, XRCC5, CRIPT, UBE2L3, PTGES3, GOLGB1, PTBP3, PNPT1, PRPF18, RIOK3, RTCA, EIF1AY, IPO8, DHX37, OAS1, SRA1, NCBP3, INTS7, RRBP1, MATR3, CPSF4, SRRM1, LSM2, STAU2, PIN4, RBM25, HNRNPF, BAIAP2, VCL, NOL8, ZC3H4, EDC3, HARS1, UPF2, NUTF2, GEMIN4, TXN, UBAP2, AHCY, TRMT13, HNRNPH2, MTG1, ALDOC, RIGI, FAM120B, FCF1, EIF2B2, ZC3H12A, POLR2J2, MTRF1, S100A8, DHX57, RAB1B, ZCCHC9, ELAC2, RNASE6, P4HB, SYNE1, SLK, SNRPA, EEF1A1, SRSF10, UTP15, CCT2, YWHAH, CNOT10, ATXN2, EIF3G, LSM5, HMGB2, STIP1, FARS2, SAMHD1, EIF1B, HABP4, PPID, LARP4B, DDX39A, TXNL4A, LIN7C, RPF1, APOBEC3F, RBMX, EIF1AX, PABPC1, GPKOW, SART1, H4C1, MAGOH, USP39, RBM15, PARP4, NOM1, PDIA4, EWSR1, SUPT6H, DDX3X, SSB, SNRPD1, TEX10, SNIP1, KIN, NSRP1, ANXA11, EIF3E, SNRNP27, BAZ2A, TSNAX, ISY1, AUH, RBM12B, THOC2, DKC1, POLR2A, SPTBN1, RPN1, LAS1L, SMG9, POLR2B, PRPF6, MAK16, AZGP1, TMEM230, PRPF38B, MAP4, CCAR1, RBM8A, TOP1, EIF2D, DDX59, PQBP1, TRNT1, AKAP1, PARP12, CLTB, BZW2, PDLIM5, SDAD1, FLNA, UTP4, NOL9, HSPA8, ARFGAP3, CTTN, EIF3L, NOL10, YWHAE, TUFM, CD2BP2, MKI67, PHF6, RAN, DDX19A, CHERP, RC3H1, HCLS1, PARN, TRMT1, GEMIN5, EXOSC2, SETD1A, RSRC2, MOV10, CTU1, EIF5A, GIGYF2, DDX60, IDH1, RRS1, DDX20, RPA1, IMPDH2, LSM14B, OASL, RNASEH2A, SUGP2, BYSL, NONO, IPO5, ZC3H7A, DNAJC21, YWHAQ, POLRMT, FYTTD1, LPP, TAF9, AARS1, DTD1, ALYREF, ZFP36L2, GDI2, MKRN2, RBM19, GART, ZNFX1, TRIM28, INTS6, SLC4A1AP, TSFM, PPP1R8, IMP4, ZNF106, CDC40, POLDIP3, U2AF1, DHX8, WDR75, EXOSC3, PAK1IP1, ARHGAP11A, RIOK1, AAR2, SPEN, ARL6IP4, LCP1, SNRPB, SEC23IP, STMN1, CLK3, ST13, FARSA, RPUSD2, SERPINB12, RAP1GDS1, MBNL1, ABCF2, CCNT1, DDX5, RRP9, MSL3, GATM, DHX29, SNW1, PES1, RRP1B, AKAP8L, XPO1, CLASP2, KTN1, TRNAU1AP, LUC7L3, SEC61B, CSRP1, IPO11, SARS2, PELO, TIMM10, DDX51, VCP, EED, SERPIND1, ACIN1, G3BP2, JUP, TRA2A, C11orf68, GTPBP1, PARP1, GLOD4, CKAP4, CSTA, GTF2I, IDH2, PPIA, DYNC1I2, WBP4, EML4, NOP9, SRSF2, NEMF, NUCLEOLIN, KRR1, SREK1, COPB1, EIF4G3, TRMT5, RBM4, CASC3, ASPM, TEP1, NARS1, RBBP4, DDX50, PAPOLA, CENPF, CPSF1, KAT8, XRN2, FASTKD2, TRPT1, TDRD3, EIF3I, SND1, SF3A1, IFIT1, POLR2K, SNRPE, NOC3L, PRPF8, MRPS21, NASP, ZRANB2, NFIC, SMARCC2, ABT1, MTHFD1, CHD2, DHRS4, CWC22, LSM12, ETF1, DDX47, SQSTM1, MEX3D, G3BP1, NUDT16L1, LLPH, TKT, SNUPN, EIF2A, PCNP, HEXIM1, HINT3, THUMPD3, ILF3, CMTR1, CCT4, ZCCHC3, TAGLN2, ARHGEF2, NOP10, POP4, NGDN, PCF11, TARS1, PSPC1, RIOK2, TRIP12, DHX36, DHX40, ESF1, SCAF11, CSTB, U2AF2, EXOSC10, CDC37, EIF2B5, MACF1, MECP2, PRPF19, CARS1, PPP1R10, SNRNP48, AQR, MSN, RARS2, CNBP, SMN1, ALDH6A1, POLR2H, DST, DNM1L, RANBP2, RARS1, RBMS1, NSUN5, SYF2, RBM17, LTA4H, RUVBL2, CNOT3, DHX16, DYNLL1, ABCF1, PA2G4, TTF1, YTHDF3, RTCB, HDLBP, EDC4, NAA38, HNRNPM, TRMT11, HSPA6, DLD, EXOSC9, DDX17, PCBP1, SNRNP70, FIP1L1, PTRHD1, PRDX2, LARP4, HNRNPR, AHNAK, LRPPRC, TRUB1, CALR, SNRPD2, AGO3, METAP1, SSU72, PUM3, NOP2, ZC3H8, PHF5A, SNRNP40, TIAL1, ZC3H14, PTRH2, DDX10, NPM1, BOP1, CPSF6, USP36, FASTKD5, SLTM, APEX1, HNRNPAB, RBM28, SART3, CWC27, EEFSEC, PWP2, PAK2, UTP6, MPHOSPH6, SF3B3, SUB1, CARHSP1, ATXN2L, EIF2AK4, PDCD4, CDC42, DENR, XPOT, ZKSCAN1, SRSF4, EIF2S1, TMPO, CSTF1, PSMA1, THG1L, HSP90AB1, IMPDH1, AP3D1, NUP35, DNAJC1, TMEM214, ALDOA, JAKMIP1, SURF6, RBM33, RSRC1, METTL3, RBM4B, CAPRIN1, PGK1, MYBBP1A, DICER1, EIF3A, ZC3H13, EZR, SKIC2, NME1, HSPA4, LMNA, PUS1, INTS3, HSP90B1, SRPRB, DHX33, METTL5, ZFR, CDK11A, TYW3, WDR3, TRIM21, CCDC124, HMGB3, PPIH, VARS1, VARS2, SLU7, HNRNPUL2, REXO4, SRSF1, NARS2, WDR1, PRKRA, NOC2L, PRPF4, CCDC86, RBM42, SNRPD3, LSM14A, RDX, WDR4, CHD4, PHB1, WDR36, NUDT21, DCAF13, SRP19, NOLC1, ISG20L2, RNASEL, PLRG1, RPP40, HSPA9, SFSWAP, GAPDH, YTHDF1, TUT1, HSP90AA1, H1-2, INTS1, NMD3, MTPAP, TES, NUSAP1, SUGP1, RBM38, NIP7, TRA2B, NOL7, TPI1, KNOP1, H1-4, WDR5, SCAF8, EXOSC1, DDX1, RCL1, AFF4, TUBA4A, EIF3H, UPF3B, EIF4A2, TDRKH, METTL1, TIA1, LRRFIP2, ANKRD17, TRMT1L, DDX21, AGFG1, HNRNPA3, SCAF1, DDX24, XPO7, MVP, HPRT1, SRSF11, EDF1, MCM3, DSP, RBBP6, DUSP11, FTO, THRAP3, HNRNPUL1, GTPBP10, CCT7, WRAP53, TTF2, GTF3A, SRSF3, TSLIG3C, CLASRP, ENO1, FAM50A, RRP36, NUFIP2, MDH1, HDGF, USO1, SUZ12, ZCCHC17, MRPL45, TUBB, XPO6, SRP72, DUS3L, HNRNPA2B1, TLN1, CLK1, MCRS1, CIRBP, FUBP1, CUL4B, DLG1, DNTTIP2, AGO1, PSMD9, UBTF, MTIF2, URB2, PAPOLG, THOC7, PINX1, TAF15, TNRC6C, ACAT1, POLR1G, METTL14, ISG15, ASCC3, SETX, PRRC2C, CNOT2, EIF4E3, CCDC137, N4BP1, FXR2, ARHGEF12, EIF1AD, POLR2G, DSG1, PUSL1, BCLAF1, EIF4ENIF1, AARS2, TRMT61A, RBM27, PTBP1, EIF3D, NOB1, NRBP1, UBR4, SNRPA1, LSM8, PUS3, CRYZ, THOC5, RRP15, PRIM1, ANXA2, ZNF598, ARPP19, CARM1, HADHB, EEF1D, DHX9, LUC7L2, NOL11, YTHDF2, YBX3, CNOT1, BASP1, EPRS1, ZNF622, EIF2B3, SRBD1, BMS1, WDR43, MYO5A, DIS3L2, PARK7, POLR2F, RPS19BP1, WDR12, CNN3, ZC3H6, DDX41, EXOSC5, CNOT11, TRAP1, INTS10, PSIP1, ADARB1, POLR2D, SAP18, UPF1, CCDC43, PRPF31, EIF4G2, EIF2AK2, PDIA3, MBNL2, TCP1, TNPO3, VIM, SSRP1, SRSF7, PRPF38A, NXF1, MARS2, AKAP8, SRSF5, CHD8, PIH1D1, MAT2A, LARS1, POP7, XPO5, TRMT2A, SRPK1, NSUN4, NIN, DIAPH1, DIMT1, CNP, TMA16, PPIB, IPO7, YARS2, NAA50, LDHA, FRG1, GTPBP4, MCTS1, TSR1, RPP25, REXO2, EIF3M, NOP16, GSPT2, IARS1, PMS1, GSPT1, DHX15, RBM6, NIFK, TECR, SLIRP, RRP12, RTF1, TPD52, FBL, OAS3, KIF13B, PIP, S100A9, UTP18, EFHD2, SRRT, THUMPD1, RNPS1, API5, EIF3J, SPTAN1, SMAD2, GSDMA, CPSF3, HSPD1, GEMIN6, TSEN34, LDHB, CAD, H1-5, RP9, SARDH, RAP1GAP2, EIF4A1, ZC3H18, EIF3C, LSG1, NPM3, KRI1, LSM1, CORO1C, HSPE1, SUPV3L1, PTPN12, APTX, CLP1, NTPCR, TRMT112, RBM10, RRP8, EIF6, H1-10, SRSF9, ANKHD1, SRRM2, GRB2, RBM39, SRFBP1, MSI2, RBM22, PPIF, SRP9, PRORP, TOP2A, PEBP1, DDX46, EIF2S2, SF3B2, ZNHIT6, DNAJC17, IFIT5, ARFGEF1, PATL1, DCPS, PREB, OTUD4, UNK, SAMD4B, TCOF1, CCDC9, INTS8, DARS1, NCBP2, APOBEC3C, DCP1A, GTPBP3, GPATCH8, MGME1, NOC4L, SSBP1, RBMXL1, MRM3, SF3A2, MYH9, SLBP, ZC3HC1, PKM, TOM1, DEK, SF3A3, HSPA5, POLR2I, FAM120A, XAB2, LYAR, ZFC3H1, ISG20, STAU1, RAE1, NDRG2, EXOSC6, AIMP1, GFM1, HBS1L, DIS3L, UTP14A, LRRC47, MRRF, MTIF3, NFXL1, PAIP1, RRP7A, RBM3, DGCR8, EEF1E1, CLUH, PRPF39, EXOG, PRKDC, PURB, SH3KBP1, BRIX1, HNRNPDL, MYEF2, KDM1B, AATF, TCEA1, TCERG1, ACO1, NDRG1, TMSB4X, LAP3, POF1B, RNF113A, ZC3H15, KARS1, NELFE, YARS1, TMCO1, DDX42, ENSA, EIF1, DROSHA, DDX23, FUS, TARBP1, ASCC1, TRMT10C, PAN3, SFPQ, PDCD11, RBM5, NOA1, NUP42, ERAL1, GAR1, DDX39B, CEPT1, INTS2, CSE1L, KPRP, CSTF2T, NAA15, SMAD5, HSD17B10, AAMDC, ZC3H12D, SRP14, DCD, SF3B4, DNAJA1, XRCC6, TRIM25, PACS1, PHRF1, PNN, EEF1G, MEPCE, CCAR2, NSUN2, SLX9, MANF, IPO13, CCNT2, PPIL4, NAT10, ZGPAT, CDC5L, DDX49, MPHOSPH10, TRUB2, RBM45, RNASET2, EFTUD2, BZW1, PUM1, SNTB2, UTP23, LSM4, EIF2S3, LONP1, THOC3, EIF4A3, CELF1, CWC25, UBA1, NOL6, PPWD1, NKRF, CSNK1D, IFI16, COA6, CALML5, ARCN1, SHQ1, GATC, GPATCH1, RNASEH2C, ITGB1, EIF5B, TSN, HSPB1, H1-0, GPATCH4, DBR1, DSC1, PPIG, NCBP1, CPSF7, QRSL1, CC2D1A, CHCHD3, HMGB1, QTRT1, GOT2, TFAM, LSM7, MTHFSD, IFIH1, NFX1, CDK9, PPP1R12A, NCOR2, SMG1, ZC3HAV1, FARSB, ZCRB1, PRPF40A, PRPF3, GPS1, HADH, PTRH1, EARS2, CWF19L1, PIN1, SUPT5H, DNAJB12, STRAP, ERI1, POLR1E, EIF4E, HNRNPL, POLR2L, LARS2, LARP1, SUMO1, SMAD4, RNASEH2B, LSM6, NUFIP1, SRP68, NOP14, TARS2, INTS4, MTFMT, RUVBL1, WDR83, ADD3, RRP1, RPP30, DDX55, DDX54, ABCE1, RALY, CEBPZ, KHDRBS1, TLE3, EIF4E2, TNPO1, DDX3Y, SCAMP3, PFDN2, EMG1, NUP153, ETFA, ZCCHC8, SRSF6, DIS3, YTHDC2, CTU2, INTS12, SF3B5, NUCKS1, HNRNPK, RNH1, PPP1R12C, PPAN, GRSF1, SCYL2, TYW1, CCT3, RCC2, DHX38, CHD1, DARS2, SUPT16H, PPIL3, ZMAT2, EIF5, RNPC3, SMNDC1, CWC15, TOE1, LSM3, GCFC2, KIF5B, GUF1, LUC7L, UBE2M, SPAG9, RNASE3

Column: pone.0276294.s006.xlsx-ribo_proteins-Gene; pone.0276294.s006.xlsx-ribo_proteins-Ensembl
Genes (160): RPS4X, RPS5, MRPL41, MRPL20, MRPS6, MRPS31, RPS10, MRPL12, MRPL37, MRPS35, MRPL58, RPL18, MRPL4, MRPL23, RPS16, RPL3, RPS4Y1, RPL9, RPLP0, MRPS33, MRPL32, RPL11, MRPL30, RPL24, MRPL47, RPS27, MRPS18A, MRPS14, RPL21, MRPL34, RPS29, RPL12, RSL1D1, RPL28, MRPL42, MRPL50, MRPL52, MRPL19, RPSA, RPL15, RPL37A, RPL26, RPS14, RPL36, RPS26, RPL30, SNU13, RPS27A, MRPL57, MRPS25, MRPS23, RPS9, GADD45GIP1, RPLP1, RPL38, MRPS24, RPL27, MRPS9, MRPL16, RPS7, MRPS2, RPS13, MRPL33, MRPS22, PTCD3, MRTO4, RPS15A, RPL22, MRPL21, RPL23A, RPS24, RPL35A, MRPL11, RPS12, MRPL13, RPS18, MRPL15, RPL14, RPS27L, MRPL46, CHCHD1, RSL24D1, RPL19, RPL10A, RPS19, RPS11, MRPL24, RPS8, RPL23, MRPS11, RPL10, RPS6, MRPS16, RPL7, MRPS7, RPP38, RPL31, UBA52, RPL37, RPL8, RPL6, MRPL55, RPL13, RPL13A, RPS3A, RPL34, MRPS10, RPS21, MRPL51, RPL35, MRPS12, MRPS15, MRPL10, MRPS18B, RACK1, MRPL28, MRPL14, MRPL53, RPL17, RPL4, MRPL9, MRPL18, MRPL3, MRPL40, MRPS27, RPLP2, RPL29, RPL7L1, MRPS30, RPS20, RPS25, MRPL2, MRPL49, RPL36AL, RPL27A, MRPL48, RPS28, RPL5, MRPL39, RPL7A, RPS23, NHP2, IMP3, MRPS26, MRPS28, RPS2, RPL32, RPL26L1, MRPS34, MRPL17, MRPL27, NSA2, MRPL44, RPS3, MRPL1, RPL18A, DAP3, MRPL22, MRPS5, MRPL38

Column: pone.0276294.s006.xlsx-TCA-Gene; pone.0276294.s006.xlsx-TCA-Ensembl
Genes (25): PDHA1, DLST, FH, SDHB, IDH1, ACLY, IDH3G, PCK2, SUCLG2, PDHB, OGDH, SUCLG1, IDH3A, SDHC, IDH3B, DLD, MDH1, MDH2, ACO2, CS, SDHA, DLAT, IDH2, ACO1, PC

Column: pone.0276294.s006.xlsx-AREs_CN-Ensembl_GeneID
Genes (1627): RNF2, DIP2B, RNF7, DNAJC19, IDI1, MMAB, AUH, KDM4C, TUBGCP3, EIF4E, CENPC, PRKCH, NOC2L, MMAA, PDE12, RRP8, CDS2, SYAP1, CLASP2, ADARB1, KIF21A, THEM6, CIRBP, ARPP19, RANBP2, LAMP2, PHF8, WDR77, ATP11B, HSPD1, RAB21, ANKRD40, SUGT1, PHC3, IRF5, LAMTOR3, FAM162A, SLC25A6, STRN3, SCO1, DTX3L, CAB39, CMPK1, CHD2, VBP1, ITPKB, CYCS, XIAP, FCF1, METTL3, SMAD5, EEF2, ZNHIT6, ANKRD52, VPS13C, NUDCD2, ME1, ZFAND1, PRPF38B, RBMS1, DSP, PSMA5, BRD3, SLC30A9, UBR3, DPH6, DIP2A, UBE2F, STX16, BUB3, RSF1, PAK2, DTWD2, ATG16L1, SPIN1, KPNA1, MYCBP2, ATG2B, MNAT1, MAPK14, ZNF592, GNAI3, GGACT, NUP58, ACTR10, KIF14, KIF5C, PLXNC1, PAN3, SRSF10, SCAMP1, TCAF2, AFTPH, ARHGAP19, ARHGEF2, DDX46, BACH2, ITK, HERC1, LNPK, CD38, MAFK, GSTCD, CFAP20, RETSAT, VPS37B, FBXW11, GNA13, NCOA7, ATAD1, KRR1, CERS2, QKI, HSBP1, PAG1, RBM17, RBM12, TMOD3, PM20D2, CALU, MCM3AP, UGGT1, VDR, NCAPG, PALLD, AGO3, DR1, CISD1, SLMAP, TCEAL1, NUP43, PPTC7, CASKIN1, ZNF639, LBP, IFIT1, VPS37A, MIMS1, CDK6, RAB4B, RPL14, MRPL57, TKFC, ADSL, PRPF18, WDR3, ATOSA, ACTR3, ZNF451, NR3C1, WDR89, PIK3CD, NDUFS1, ARL6IP6, CDC7, NUDCD1, PPAT, LIX1L, RRAGC, ZMPSTE24, ATP6V0A2, PPM1B, TLK2, INTS8, UTP25, MBD2, SRP19, ANGEL2, SHC1, MTMR6, SAMD4B, PRC1, FBXO38, PYROXD1, NCOA1, APOOL, TRIM5, AGL, CEP78, GTF2F2, PAICS, LYSMD2, AFDN, KIF11, PBK, CCT2, HMGXB4, PCYOX1L, CEPT1, HP1BP3, PPP6C, TAF2, KIF13B, SLAIN2, SAMD9L, HNRNPU, SLC25A13, EIF2S1, MADD, PLEKHG3, CD109, DDX3Y, CDK12, TLE4, SLC25A24, SACS, PRKCI, ETV3, ETFA, DERL1, AGPAT1, COX7A2, BBX, RPL32, ARID2, ACBD3, FBXW2, NOL4L, LNPEP, VCPIP1, ZNF598, SREK1, MDN1, GNAQ, PPP2R2A, KDM1B, SSH1, UCKL1, ACO1, RABGAP1, PSMD10, DERA, SNRK, CBX8, ZNF101, ARL8B, GCC2, YWHAG, VPS41, GOLM2, BET1, ARID4A, NUAK2, GPAM, PDCD6IP, MAGED1, ZNF30, EMC1, PSMG1, TCP1, RAC2, ASH2L, ARPC5, OGDH, PLCB2, H2AZ2, CCDC6, NUDT21, REL, ANKRD13D, ATP6V1C1, DNTTIP2, ZFC3H1, EIF4E3, NNT, FMR1, GRK2, WAPL, HUS1, MED14, JADE2, WNK1, PURB, TPMT, CCDC90B, GFM1, FEM1B, PCGF6, AGFG2, UBA2, GEMIN5, CTNNA1, SLFN5, DBT, PTBP3, ARL4C, MAN1A1, ANKRD11, NAP1L1, HECA, GPR171, GFM2, RIOK3, NEK7, ARGLU1, RC3H1, DPH3, BAZ2A, NAB1, SLC35F6, PDIA3, CDK9, ENO2, FKBP4, AGPS, PGK1, KIAA1191, NKRF, MAP3K3, SEC63, TRIP4, NR2C1, LIN54, TARS1, TRERF1, RP9, DAPP1, MTHFD2, GOPC, EARS2, FOXK2, GTF2B, ITGB1, BAG5, UBE2K, AGO2, GSK3B, FOXN3, TRIM38, CORO1C, FNDC3B, OTULIN, ALKBH5, UBQLN2, IMPA1, TAF1B, RGP1, GALNT1, AKAP13, POLD3, COG3, CHUK, XPO4, CBX3, ZFP91, AQR, CRLF3, PANK3, MIEN1, MTCH2, USP13, SYNRG, NAP1L4, SRXN1, MED12, IFIT5, INIP, NIN, TSEN34, PAFAH1B1, CRIPT, PHF2, SUZ12, CHMP7, HK2, SUN1, PGM3, HTT, ZBTB38, AGPAT5, WDR36, CEP43, VPS4B, MIB1, CAMSAP1, OTUD4, GTF2A1, FAS, MKRN2, KLF13, EXOC2, RCE1, CHMP1B, BRCA2, SLAMF7, IGF1R, PARVG, ABCC1, CREG1, ELF1, INO80C, RPS29, CASP7, STK39, LARP4B, NOMO1, FGB, CBLL1, PATJ, PLS1, TGFB1, L3MBTL3, RIDA, EIF5, PDHB, NUCKS1, C1GALT1, RAPGEF2, TJAP1, OSBPL8, WRNIP1, MRRF, RAD23B, DGKQ, DLG1, NAA15, UBE2N, SLFN11, INPP5F, WDR12, M6PR, RAB1A, SUPV3L1, POF1B, PPP3CC, GRB2, DENR, DTL, TIPIN, DOCK10, PSMD8, CASP14, MTERF1, MIDEAS, ING1, GK, RNF169, HMCES, GNG7, STK17B, NPTN, TBC1D23, AHCTF1, SNX4, IVNS1ABP, BORCS5, LPGAT1, HOOK3, ARNT, RTCA, EWSR1, PTMS, ATP2A2, NCDN, AKAP11, MMGT1, ZFX, STAT5B, SFXN1, CASK, CCT6A, SHCBP1, B3GNT5, GCFC2, ABCD2, CCDC51, BLOC1S4, THEMIS, VPS13A, TRMT13, PSMB2, CD226, UCHL5, PER3, ITCH, RILPL2, ATL2, SNTB1, GSPT1, UAP1, FAM76A, FOXP1, IKZF3, TXNRD1, MVB12A, RBKS, CREB1, ELAVL1, TSLIG3B, MAP4K3, HERC4, ERC1, RPE, ITPR2, SUPT20H, TOR1AIP1, GNS, CDC50A, NEK4, NCAPG2, FAF1, NPLOC4, CCM2, AFG1L, FYCO1, INTS2, SNAP29, RMDN3, ETS1, RNF14, CCDC86, SMG7, UFM1, RBM15B, USP14, EIF1AX, EXOC8, OAS2, TOP1, CSNK1G3, SPATA13, STXBP5, MCM6, DYRK1A, GPD2, PPP2CA, METAP2, ABHD10, MTX2, SVIP, SNX18, STT3B, GMPPB, FOSL2, MRPL3, FAR1, TCF7, KDSR, PEX1, LIN7C, TGFBRAP1, OTUD6B, ADA2, NXT1, NUP107, TRMT11, PHF21A, DNAJA2, PITPNB, CYP20A1, SRF, PAIP1, SCYL2, APC, TFRC, SH3BP5L, CHP1, MRPL42, COG6, RAB30, TMEM209, RASSF3, SLC12A2, KIFAP3, NXT2, PGM2L1, TMEM263, IRF8, ABCE1, TAB2, NIT2, PELO, OPA1, STIP1, MAN1C1, MTRF1, CYLD, PPP1R8, TMEM245, SORL1, KBTBD8, SFXN2, COQ6, PALS2, C18orf32, LTN1, C7, ARL15, MGAT5, FAM114A2, UGCG, SPCS3, TPP2, RBM8A, WDR33, TRIP11, DLG3, HDAC2, EHD4, YJU2B, ABCB10, MRI1, FBXO22, LMNB2, GCLC, RPS28, WBP4, PIGN, IL7R, FBXO46, CYRIB, KBTBD11, EEA1, PLAA, VPS50, KIAA2013, BMS1, YIPF4, YAF2, CAND1, TIMM8B, INPP4B, PRKAA1, CEP128, NIBAN1, EIF3E, TMEM41B, ATXN3, HIC1, EXOSC9, VTA1, MLH1, RASA2, VCL, AGFG1, LPCAT1, SLC4A7, EIF2B2, CASP2, CLCC1, MTR, ADPGK, ATP1B3, MTERF4, TMF1, CUL3, ERAP1, KIF3B, INTS12, RALB, PRPF40A, ZWILCH, TXNDC9, WDR7, CDC73, ATPAF1, LEMD3, EXOSC6, MTHFD1, WDHD1, POLR1B, CST3, RPP30, CRYZ, KPNA4, BAG2, RPS6KA3, MRS2, MIA3, DGKE, KMT2A, SMC5, SYVN1, CCDC59, DIAPH2, RABL3, RBM27, SMAD4, ZNF740, SMG8, ABLIM1, IPCEF1, CCSAP, MRPL47, SPTBN1, HERC3, NRDE2, DHX36, TAP1, PHIP, BPHL, CD180, TBC1D31, BCL2, ZPR1, NKIRAS2, TNRC6B, BIRC6, TTC3, USO1, TAPT1, ATF7IP, NDUFAF3, PDE3B, CDC27, HCFC2, IDS, CD40LG, GATAD2A, LRRCC1, DHX16, BAZ1A, AKT1, SEC24A, MGRN1, GMPS, SDHB, RNF138, PLEKHA1, PITPNA, EIF4EBP2, INTS7, SHPRH, BUB1B, PCM1, ISCA1, MANF, SRPK1, FBXO30, ZC3H11A, RDH11, DLAT, HNRNPR, CLYBL, MOCS2, CYTIP, TTF1, ARMC1, CHD7, HSPA6, CMC1, RBM26, MTAP, PHAX, EPN1, ERGIC2, OCIAD1, MAP4K5, ACTR1A, POLA2, TP53RK, EXD2, WASF2, SLK, ELMO1, LPP, SAXO6, TRAPPC8, CAPN7, GDI1, PTEN, ATP6V1E1, ENOPH1, NUDT3, KLF16, ZMYND11, SVIL, RCHY1, TRAPPC13, MEMO1, NIPBL, SATB1, DNM1L, SEC24B, MRPL22, PPIP5K2, PWP1, CEP170, DIS3, ACSL4, WDSUB1, RANBP1, PTPN13, UBE3C, WBP11, EMC6, ZNF655, ARHGAP5, MCL1, MIER3, ABCD3, PFKM, KIF21B, TMEM38B, SDHAF4, TARBP1, CDK5, SPCS2, PSME3, COPS8, KPNB1, ABR, PNPT1, TCEANC2, PDK1, ARID1B, TFDP1, CCNT2, ZNF518B, CLASRP, EIF4G3, CFLAR, PCYT1A, TPR, EED, AP4E1, TBPL1, KDM2B, HNRNPAB, SMARCAD1, SYNJ2BP, TMED5, SETD1B, NEDD1, ERCC4, MPLKIP, HDAC1, ELMO2, RYBP, RSBN1, WIZ, IRAK4, NFRKB, ARHGAP31, RSRC2, USP25, MAST3, RAB12, TMX3, ATXN2, TTC9, RALGAPB, FOXJ2, PTBP1, SAP30L, GSE1, SUPT7L, SLC2A1, GPHN, PTPN22, AIDA, TECPR2, CTBS, CCAR1, OCRL, RAD21, POFUT1, ANKRD17, CMPK2, RBM28, PGAP1, PPP2R5E, SYNJ2, ZNF830, MTMR2, HIF1AN, FAM107B, NAA25, IQGAP1, CAAP1, PPP1R3D, GPATCH11, GFPT1, PRKX, VDAC2, PRKAR2A, CTSH, AFG2A, RIF1, ERMP1, HNRNPA3, SPAST, ACSL1, GANC, MYO6, SH3GLB1, MAP7, STARD5, SKIC3, SLAIN1, DNAJB12, PDPK1, ZBTB1, SRSF7, HOMER1, TYW3, METTL14, ERLEC1, TMX4, NCOR1, SPICE1, SEC22B, RTTN, HUWE1, GALNT7, USP15, SGTB, SH3BP1, RBL1, MYO5A, DRAP1, PWP2, MCCC2, APPL1, KRIT1, ASCC3, SRSF6, RBM25, LUM, PTPN1, FANCM, NUDT19, ABL1, PDXP, TIAL1, FBXO28, LYST, DDX21, PNO1, G3BP2, MSL2, OXSR1, COX20, PPP1R18, THOC2, C2CD2L, TAOK1, ATP6V1A, CD44, C3orf38, MIS12, RFX5, TIAM1, ZNF24, HMGN5, ACTBL2, LLPH, PARP8, DCAF5, CD300A, DHX38, RPL31, CPAP, CPSF6, TMA16, ZNF143, CCT5, ISOC1, NCBP2, ANKRD44, ACAP2, PPP4R1, PNISR, ERBIN, NMT2, PTPN4, GTF2E2, XPOT, NLRC5, TNRC6C, PPIL2, NCOA3, SLC38A1, RB1, WDR76, MTFMT, TRIM62, PPM1K, AIMP1, JCHAIN, PSME3IP1, CERT1, RAD54L2, IDH2, NUDT4, RPN2, PREB, EIF4A2, LENG8, CSNK1G1, NEMP1, MIER1, CREBBP, GTF3C3, PSMD12, ANKS1A, PRR12, OSBPL11, STYX, ISG20L2, LYZ, AKT2, NDUFA5, ST3GAL1, MAP2K1, ARHGAP18, TNPO2, GLCCI1, PLCL2, RNGTT, ACSL3, AGK, PHF12, POLB, POLR2D, HECTD4, QNG1, CYB5R4, NLRC3, ECE1, POLR3F, GOLGA1, MGA, SYNCRIP, SH3BGRL2, BRIX1, HSPA13, NUP155, FNDC3A, KNL1, GAPVD1, PTPRK, RGS3, SAR1A, MAPK9, BRAP, CANX, CNST, KLHL6, TRIP12, UBE2V2, ANKIB1, RANBP9, VWA8, CUL5, C1orf52, CDK2, CD47, AP3M2, DNAJB11, TAF5, UBE2Q1, MBNL2, CBX4, TTC21B, WAC, RMP64, STIM2, GOLGA2, CD48, ADK, DCK, RPL37, ENPP4, KDM5A, SMU1, POLR3A, SEC23A, YRDC, ROCK1, GABPB1, WDR91, HPS5, GLE1, LDLRAP1, FAM20B, TNPO1, CNTRL, ZRANB1, NCBP3, PIM3, ARL1, CARD19, ZNF264, RASGRP1, QSOX2, SSR3, ZC3H8, UQCRB, THNSL1, ZNF14, BCKDHB, RBPJ, BCL2L11, SACM1L, GUF1, EIF1, EOGT, TOR1A, LSG1, SRSF3, VPS26A, FOXK1, KDM6B, TMT1A, CCDC82, ERP44, MAPK13, FDX1, ZNF609, SEC23IP, GOLGA3, SNRPD1, MAPK1IP1L, STAMBPL1, PRDM2, PPP6R2, ACOX1, PPP1CB, PIK3CA, PHF6, FASTKD2, NCALD, MBNL1, NUP210, B4GALT5, LARP4, ITPRIP, BCLAF1, PICALM, ARID5B, DMXL1, KANSL2, CORO2A, H2BC9, MAP3K7, CEP295, MYH10, HINT3, DCTN6, POM121C, CNOT6L, BPNT1, PGGT1B, PPP6R3, SRGAP2, REPS1, RABIF, RASGRF2, MAGOHB, ERC2, RPS6KA5, GOSR1, CARS2, RPA3, LRIF1, PREX1, DDX18, MYNN, MALT1, PSEN1, SCAI, RAB18, EMSY, LRCH1, KCMF1, SUDS3, KRAS, OSBPL3, SYNJ1, SEC62, GTF3C1, HPS3, BZW1, TRPT1, LCP2, MAP2K6, INPPL1, CCDC141, TBC1D24, UVRAG, CEP41, CD2AP, MAD2L1, EIF3J, EBF2, PPP2R3B, PSMD9, SRPRA, SP2, MOB4, KATNB1, POLR3D, MALSU1, SNX13, MRPL13, SOAT1, MED15, MAPKAPK5, POGK, COPS2, GPRIN3, UFL1, ANKRD12, PDLIM5, TOLLIP, N4BP1, GIGYF2, PAAF1, DST, NDUFAF4, PPIF, RCAN3, TIMM17A, LYRM7, PHF20L1, PDHA1, LANCL1, GCLM, KYNU, PPP1CC, GPALPP1, BLOC1S2, GMFB, ACADM, ROCK2, LUZP1, CDYL, CPSF2, NUP160, MAOA, SNTB2, MED8, LTA, CX3CL1, FOXO1, ZNF326, RALA, DCUN1D1, MRPL30, YBX3, GPD1L, ARHGEF10, BCL10, PIKFYVE, EPG5, FUNDC2, TSC1, RCN2, PRKACB, RPAP2, RALGAPA1, GON4L, PPIG, SLC2A3, RILPL1, CISD2, PDP1, NCEH1, NOM1, STAU1, CRNKL1, TNFAIP3, WARS2, DNA2, ZDHHC6, RSL24D1, TRAPPC10, CUL4A, PRKCA, CBX7, ZHX3, APOBEC3G, TJP2, CBL, MACF1, PIK3CG, THUMPD1, RBM33, USP7, MSI2, PMPCB, MCOLN2, PRRC1, ING3, DHODH, GNPNAT1, TXLNG, FAM91A1, ZNF217, CSNK1A1, INTS6, EIF2A, ARL8A, ACTC1, AP5M1, NBN, SERPINB9, HNRNPA2B1, NAA10, RPL23, SULT1B1, PRUNE1, PRORP, YEATS4, BYSL, CAMK2G, ALDH6A1, AP1M1, CCDC186, HNRNPLL, PRKAG2, CBX5, TSLIG2, MORC2, ZC3H14, CHD1, SLC33A1, ESF1, GABPA, SLTM, RPL7L1, MEF2D, NADK2, RAP1B, DIAPH1, CHSY1, ZNF587, NDUFA9, PTGR3, ANXA4, CD55, PFKFB3, STIM1, H2AC6, SPAG9, MRPL17, CFAP97, SIRT1, NAB2, CEP350, SEPHS1, CXCR4, MLLT3, CMBL, RPRD1A, RAD54B, VPS53, NIPSNAP3A, KIF1C, SEC23B, RAB39B, MAML2, TOMM20, WDFY1, RPS6KB1, EXOC5, SOS1, LY9, SMN1, MOSPD2, HMGCR, API5, MAPRE2, ADO, SPCS1, RASGEF1B, STX12, MAP9, FN1, LDHA, OLA1, RUNX1, PPP3CB, CRTAP, ZNF207, PHKB, KLRD1, USP16, PNP, RLIG1, TRMT5, MAVS, ESRRA, ECD, ANXA5, NHLRC2, RCOR1, NKAP, PDHX, VPS4A, DHFR, NSA2, CD247, BPNT2, CENPE, NKTR, TRIM22, EIF2AK2, SCAMP3, ZNF280C, PSME4, KIN, SPRYD4, NHLRC3, AP1S2, MR1, NFXL1, OGT, SP4, NPTX1, RBL2, ARID3B, ARAP2, XPO7, BPTF, JAK3, TMED4, PPIE, CEP135, RBM12B, OSGEPL1, CA1, PRPF4, PABIR1, MTNAP1, CEP104, UTRN, TMOD2, TBC1D10A, PLCL1, ZFP36L2, NOTCH1, NSUN2, KCTD9, SMARCA5, POGLUT1, CUL2, CEP85L, ELP3, ATAD2B, KIF5B, VAMP2, TPD52, SNRNP27, CHMP5, LRRC40, MED17, RPS26, UBR1, ZC3H6, CDK17, POLR1A, POC5, TMEM65, CLTB, SMC1A, CCNT1, SDE2, ERO1A, ACTR8, INPP4A, SMC2, IMPACT, FLI1, FAM117B, ATG13, SLU7, FYTTD1, TANK, PPP4R2, DDI2, UBQLN1, UBXN7, RPRD2, SESN3, NUFIP2, LRRC8C, ZYG11B, ZNF281, DICER1, CAMK1D, BIRC3, SSR1, TRAT1, JAGN1, CBLB, DPP9, TOX4, TCF20, STAU2, IRGQ, UBXN4, IPO9, PLCG2, TBCC, IL18R1, ITPR1, ZC3H13, TRAF5, IKZF2, NSRP1, RNF214, IDE, SLC38A2, CPPED1, IARS1, NUP88, ZCRB1, MYO1E, GBP4, LSM3, LONP2, LZTFL1, MAPK1, PPFIA1, RFK, PGM2, FGR, GRAMD1A, MPC1, UBR2, UBASH3B, MAFF, MEAF6, TRUB2, HS1BP3, YTHDF3, ADSS2, VAPB, ATXN2L, SNIP1, SDHC, SAMSN1, FRYL, CD28, CTTN, PPP4R3B, WDR43, CD200, HDAC4, LDLR, PSTPIP2, MCTP2, BKGD, HEATR5B, CELF2, QTRT2, PTGES3, PTAR1, STRN, MTHFD1L, ATL3, YIPF5, AVL9, ZEB1, CDC5L, CTDSPL2, GRSF1, STAG1, ZBTB11, IDH3A, POU2F1, ATP6V0C, BPGM, ZNF148, RAB2B, TAF7, SPECC1L, PCYT2, STAM2, NHS, RPS27L, MPP7, DNAJA4, VAV1, MS4A1, MTF2, VKORC1L1, UBE3A, ARF1, ME2, NHSL2, CCNH, TMEM33, HBS1L, PPP2R5B, HELB, IGSF8, SNX9, EIF4B, RWDD1, BOD1L1, ADI1, MTPN, GTPBP1, MAPKBP1, GRWD1, SLC25A32, SKP1, SLC7A5, SYNE2, AP3B1, STARD4, SKAP2, EOMES, CYFIP2, LMAN1, LARS2, GOLPH3L, SENP7, NSUN5, ARPC5L, PITPNC1, TIA1, CA2, CDC42SE2, BMI1, DYNC2H1, PHAF1, GIT2, CXorf38, KCTD18, RAB27A, ARHGEF7, HIVEP2, ITGA4
